Paper: PMC9912946 (part 1 of 3)
Source: Rummagene, which extracts columns of genes from supplementary tables. Genes are given as human symbols even where the study used another organism, and not in the table's order.

Column: peerj-11-14738-s001.xlsx-Table_S1-Unnamed_4
Caption: To identify data shared by both AD and DM2, nine databases were mined (**Table S1**)  Supplemental tablesTable S1: Raw data obtained from the databases; Table S2: HUGO curated gene lists; Table S3: PPI experimental data obtained from STRING; Table S4: Gene ontology biological process and signalling pathways for the study groups. Table S5: EnrichR predicted HUB proteins for the study groups; Table S6: Metascape results for the HUB proteins of the AD-DM2 group  Click here for additional data file
Genes (112): A2M, ABCA7, ABCC8, ACE, ADAM10, AKT2, ANKRD23, APOE, APP, APPL1, AQP2, ATP5MK, AVP, AVPR1A, AVPR1B, AVPR2, BCL2L11, BLK, BPTF, BSCL2, CAPN1, CAPN10, CAPN2, CAPNS1, CAPNS2, CAST, CCR5, CDC25A, CDC25B, CDC25C, CDK5, CDK5R1, CEL, COL25A1, CTLA4, DCAF17, DNAJC3, DYRK1B, EIF2AK3, ENPP1, EPO, FASLG, FOXC2, FOXO3, FOXP3, GATA6, GBA1, GCK, GLIS3, GOLGA2, GPD2, HFE, HMGA1, HNF1A, HNF1B, HNF4A, IAPP, ICA1, IER3IP1, IGF2BP2, IL1RN, IL2RA, IL6, INS, INSR, IRS1, IRS2, ITPR3, JUN, KCNJ11, KLF11, LIPC, LMNA, LMNB1, MAFA, MAPK8IP1, MPO, MTNR1B, NEUROD1, NOS3, PAX4, PDX1, PEA15, PLAU, PON1, PPARG, PPP1R3A, PRDX1, PRDX2, PSEN1, PSEN2, PTF1A, PTPN1, PTPN22, RETN, RFX6, RRAD, SLC19A2, SLC29A3, SLC2A2, SLC30A8, SNCA, SNCB, SOD2, SUMO4, TBC1D4, TCF7L2, TP53INP2, VEGFA, WFS1, YWHAE, ZFP57

Column: peerj-11-14738-s001.xlsx-Table_S1-Unnamed_5
Genes (111): A2M, ABCA7, ABCC8, ACE, ADAM10, AKT2, ANKRD23, APOE, APP, APPL1, AQP2, ATP5MK, AVP, AVPR1A, AVPR1B, AVPR2, BCL2L11, BLK, BPTF, BSCL2, CAPN1, CAPN10, CAPN2, CAPNS1, CAPNS2, CAST, CCR5, CDC25A, CDC25B, CDC25C, CDK5, CDK5R1, CEL, COL25A1, CTLA4, DCAF17, DNAJC3, DYRK1B, EIF2AK3, ENPP1, EPO, FASLG, FOXC2, FOXO3, FOXP3, GATA6, GBA1, GCK, GLIS3, GOLGA2, GPD2, HFE, HMGA1, HNF1A, HNF1B, HNF4A, IAPP, ICA1, IER3IP1, IGF2BP2, IL1RN, IL2RA, IL6, INS, INSR, IRS1, IRS2, ITPR3, JUN, KCNJ11, KLF11, LIPC, LMNA, LMNB1, MAFA, MAPK8IP1, MPO, MTNR1B, NEUROD1, NOS3, PAX4, PDX1, PEA15, PLAU, PON1, PPARG, PPP1R3A, PRDX1, PRDX2, PSEN1, PSEN2, PTF1A, PTPN1, PTPN22, RETN, RFX6, RRAD, SLC19A2, SLC29A3, SLC2A2, SLC30A8, SNCA, SNCB, SUMO4, TBC1D4, TCF7L2, TP53INP2, VEGFA, WFS1, YWHAE, ZFP57

Column: peerj-11-14738-s001.xlsx-Table_S1-Unnamed_10; peerj-11-14738-s001.xlsx-Table_S2-Unnamed_7
Genes (126): A2M, ABCC8, ADAM19, AGER, ANKS1B, APBA1, APBA2, APBA3, APBB1, APBB2, APBB3, APH1A, APLP2, APP, APPBP2, AZIN2, BACE1, BACE2, BDNF, BPTF, C20orf203, C4A, CALHM1, CAPN10, CASP2, CASP3, CAT, CD40, CDK5R1, CDK5RAP2, CHAT, CIB1, CLSTN1, COL25A1, CRH, CTSB, CTSD, DBN1, DCHS2, DERL1, DHCR24, DNM1L, DNMBP, DPYSL2, EXOC3L2, FRMD4A, GLRX, GPR3, GRIN2C, GRK2, GSAP, GSK3A, GSK3B, GSTA4, HNF4A, HSD17B10, IDE, IFIH1, IL1A, IL6, ITM2B, JCAD, KCNJ11, KIDINS220, KLK6, LEP, LRP1, LRP5, MALRD1, MAPT, MARK4, MEOX2, MROH8, MSR1, MT3, NAE1, NCSTN, NQO1, OAS1, OLR1, PADI2, PCMT1, PDX1, PEA15, PICALM, PIN1, PITRM1, PLA2G3, PLAU, PLD3, PPARGC1B, PSEN1, PSEN2, PSENEN, PTPRN, PTPRN2, PZP, QPRT, RASD1, RBM45, RCAN1, S100B, SAA1, SEMA3A, SERPINA3, SH2B3, SHBG, SLC30A6, SLC39A1, SLC6A4, SNCA, SNCB, SORCS3, SORL1, STMN2, TFAM, TFCP2, THBS4, TM2D1, TMED10, TSHZ3, TTBK1, UBB, UBQLN1, WFS1, ZFP57

Column: peerj-11-14738-s001.xlsx-Table_S1-Unnamed_11
Genes (127): A2M, ABCC8, ADAM19, AGER, ANKS1B, APBA1, APBA2, APBA3, APBB1, APBB2, APBB3, APH1A, APLP2, APP, APPBP2, AZIN2, BACE1, BACE2, BDNF, BPTF, C20orf203, C4A, CALHM1, CAPN10, CASP2, CASP3, CAT, CD40, CDK5R1, CDK5RAP2, CHAT, CIB1, CLSTN1, COL25A1, CRH, CTSB, CTSD, DBN1, DCHS2, DERL1, DHCR24, DNM1L, DNMBP, DPYSL2, EXOC3L2, FRMD4A, GLRX, GPR3, GRIN2C, GRK2, GSAP, GSK3A, GSK3B, GSTA4, HNF4A, HSD17B10, IDE, IFIH1, IL1A, IL6, ITM2B, JCAD, KCNJ11, KIDINS220, KLK6, LEP, LRP1, LRP5, MALRD1, MAPT, MARK4, MEOX2, MROH8, MSR1, MT3, NAE1, NCSTN, NQO1, OAS1, OLR1, PADI2, PCMT1, PDX1, PEA15, PICALM, PIN1, PITRM1, PLA2G3, PLAU, PLD3, PPARGC1B, PSEN1, PSEN2, PSENEN, PTPRN, PTPRN2, PZP, QPRT, RASD1, RBM45, RCAN1, S100B, SAA1, SEMA3A, SEPTIN1, SERPINA3, SH2B3, SHBG, SLC30A6, SLC39A1, SLC6A4, SNCA, SNCB, SORCS3, SORL1, STMN2, TFAM, TFCP2, THBS4, TM2D1, TMED10, TSHZ3, TTBK1, UBB, UBQLN1, WFS1, ZFP57

Column: peerj-11-14738-s001.xlsx-Table_S1-Unnamed_16
Genes (321): ABCC8, ACACB, ACHE, ACP1, ADCY10, ADIPOQ, ADM, AGER, AKR1A1, AKR1B1, AKR1B10, AKR1C1, AKR1C3, ALB, ALDH7A1, ALOX12, ALOX15, AMY2A, AP2M1, AP4M1, APBB1, APCS, APH1A, APLP1, APLP2, APOE, APP, APPL2, AQP2, ASAH1, ATP5F1A, ATP5F1B, ATP5F1C, ATP5F1D, ATP5F1E, ATP5IF1, ATP5MC1, ATP5MC2, ATP5ME, ATP5MF, ATP5MG, ATP5MJ, ATP5MK, ATP5PB, ATP5PD, ATP5PF, ATP5PO, AZGP1, B2M, BACE1, BACE2, BCHE, BLMH, BPTF, BRD4, C2CD2L, CALCR, CAMK1D, CAMKK2, CASP6, CCR1, CD33, CD38, CD74, CDK2, CDK5, CDK5R1, CHRM1, CHRM4, CISD1, CISD2, CRYAB, CSF1R, CST3, CSTA, CTDSP2, CTDSPL, CTH, CYB5R4, CYP3A4, DDAH1, DPP10, DPP4, DPP8, DPP9, DUSP13A, DUSP29, DUSP9, DYRK1A, EDN1, EPHA2, EPHX2, F11, FABP2, FABP3, FABP4, FABP6, FAM107A, FAM3B, FAP, FAS, FASN, FBP1, FDPS, FFAR1, FGF21, FOXO1, FOXP2, FOXP3, FTO, FXN, GAA, GAD1, GAD2, GALNT2, GCG, GCGR, GCK, GCKR, GEMIN6, GFPT1, GHRL, GIP, GIPR, GLP1R, GNAS, GNB1, GNG2, GRK1, GRK5, GSK3B, GULP1, H3C1, H3C10, H3C11, H3C12, H3C2, H3C3, H3C4, H3C6, H3C7, H3C8, HBA1, HBA2, HBB, HCRT, HLA-A, HLA-DQA1, HLA-DQB1, HLA-DRA, HLA-DRB1, HLA-DRB3, HMGCR, HNF1A, HNF1B, HNF4A, HNF4G, HSD11B1, HSD17B10, IAPP, IDE, IFIH1, IGF1R, IGF2, IGL, IL2, INPPL1, INS, INSR, IRS1, ITCH, KEAP1, KHK, KLB, KLK6, LCN2, LEP, LGMN, LILRB2, LTB4R, LTF, LYZ, MAOB, MAP3K12, MAP3K5, MAPK1, MAPK14, MAPK8, MAPKAP1, MAPT, MARK2, MED1, MGA, MGAM, MIOX, MLST8, MME, MMP2, MT-ATP6, MT-ATP8, MT3, MTNR1B, MTOR, NCOA1, NCOA2, NCOR1, NCOR2, NCSTN, NFATC2, NLN, NNMT, NNT, NPPA, NPPB, NPTX1, NR0B2, NR1D2, NR1H2, NR1H3, NR1H4, NR4A1, NR5A2, NTS, PA2G4, PARS2, PCK1, PCSK9, PDE9A, PDHA1, PDHB, PDK1, PDK2, PDK4, PDPK1, PDX1, PDXP, PEA15, PHIP, PICK1, PIN1, PITRM1, PKIA, PLA2G1B, PPARA, PPARD, PPARG, PPARGC1A, PPM1B, PPM1K, PPOX, PREP, PRKAA1, PRKAA2, PRKAB1, PRKAB2, PRKACA, PRKAG1, PRKCB, PRSS3, PSEN1, PSENEN, PTP4A1, PTPN1, PTPN11, PTPN13, PTPN2, PTPN5, PTPN9, PTPRD, PTPRG, PTPRN, PTPRN2, PTPRO, PTPRS, PYGL, PYGM, QPCT, QPCTL, RBP4, RICTOR, RPS6KB1, RRAD, RXRA, RXRB, S100A12, S100A6, S100B, SCP2, SERPINC1, SESN2, SFN, SFPQ, SH2B1, SI, SLC2A5, SLC7A3, SNCA, SOD2, SORD, SPOP, SRC, STARD10, STAT3, STYX, SUMO1, TBK1, TGFA, TGM2, TMPRSS15, TNFRSF21, TRA, TREM2, TTR, TXNIP, UBB, UBC, UBE2K, WDR11, YWHAG, ZNF335, ZNHIT2

Column: peerj-11-14738-s001.xlsx-Table_S1-Unnamed_19
Genes (99): ABCA1, ABCA7, ACE, ADAMTS9, ADIPOQ, AGPAT1, AGPS, AGT, AKT1, APOE, ASL, BACE1, BIN1, CALM1, CALR, CD8A, CIP2A, CLU, CR1, CREB1, CREBBP, CRP, CRY2, CS, CSF1, CYP46A1, DNAH8, DUSP9, EPO, F2RL3, FLT3, FRMD4A, FTO, GFAP, GIP, GJA1, GNA12, GNB5, GNG7, GNPDA2, GSTP1, HNF4G, IAPP, IDE, IL6, INSR, KDM5C, KIF4B, LDLR, LPL, LRRK2, MAPK8, MC4R, MT-CO2, MTHFR, NDUFS3, NGFR, NLRP3, NOTCH4, OXT, PDK1, PDPK1, PICALM, PIK3R3, PKN1, PKN3, POU3F2, PPARA, PPARD, PPARG, PRKCG, PRNP, PTEN, PTPA, RAB1A, RBX1, S100A8, S100A9, S100B, S1PR3, SDC2, SET, SI, SLC2A1, SLC2A2, SLC2A4, SLC5A2, SLC6A1, SLC7A14, SNRPF, TCF7L2, TFAP2B, TLR4, TNF, TOMM40, TPD52, TTC3, TXN, VWF

Column: peerj-11-14738-s001.xlsx-Table_S1-S1_Raw_data_obtained_from_the_Gene_Expression_Omnibus_database
Genes (1747): A2ML1, AAK1, AASDHPPT, ABHD13, ABI3BP, ABT1, ABTB1, ABTB3, ACACB, ACAT2, ACKR3, ACOT13, ACOT7, ACSBG1, ACSF2, ACSM5, ACSS1, ACTN2, ACTR10, ACYP1, ADAM22, ADAM23, ADAM28, ADAM32, ADAM33, ADAM9, ADAMTS1, ADAMTS19, ADAMTS6, ADAT2, ADCY1, ADCYAP1, ADD3, ADGRG1, ADK, ADPRH, ADTRP, AEBP1, AFF3, AFP, AGAP4, AGBL1, AGBL5, AGFG2, AGK, AGT, AGTRAP, AHNAK, AHNAK2, AIF1L, AJAP1, AKAP10, AKAP5, AKAP6, AKTIP, ALAS2, ALDH1A3, ALKBH5, ALMS1, AMER2, AMER3, AMIGO2, AMN1, AMPH, ANAPC10, ANAPC16, ANGPT2, ANKDD1A, ANKMY2, ANKRD13D, ANKRD34C, ANKRD36, ANKRD36B, ANKRD39, ANLN, ANXA6, AOC3, AP1S2, AP2A1, AP3M2, APLNR, APOO, AQP1, AQP11, AQP4, ARF1, ARHGAP11A, ARHGAP20, ARHGAP31, ARHGAP32, ARHGAP45, ARHGEF26, ARHGEF40, ARHGEF5, ARHGEF9, ARMC3, ARMC8, ARMCX4, ARPC3, ARPP19, ARPP21, ARSG, ARSI, ASAH2B, ASB2, ASCL1, ASIC4, ASNS, ASPH, ATF7IP, ATL1, ATOH7, ATOX1, ATP1A1, ATP1A2, ATP1B2, ATP2A2, ATP2B2, ATP5F1A, ATP5F1B, ATP5F1C, ATP5MC3, ATP5MG, ATP5MJ, ATP5PD, ATP5PF, ATP6AP1, ATP6V1B2, ATP6V1C1, ATP6V1E1, ATP6V1G2, ATP6V1H, ATP8B1, ATPAF1, ATRNL1, ATXN3L, B3GAT2, B9D1, BAAT, BAG3, BAZ1A, BBX, BCAS1, BCAS2, BCAT1, BCCIP, BCL2, BCL6, BEND5, BEST4, BEX1, BEX3, BEX4, BEX5, BFSP1, BGN, BLACAT1, BLVRB, BMP7, BOC, BOLA3, BRIP1, BRSK1, BTBD10, BTBD18, BTBD8, BTC, BTNL9, C11orf87, C11orf96, C11orf97, C12orf42, C14orf119, C17orf75, C19orf18, C19orf73, C1QBP, C1orf122, C1orf159, C1orf198, C1orf87, C2CD4A, C2orf69, C2orf80, C3orf80, C4BPA, C4orf33, C5orf22, C6, C8orf88, C9orf40, CA10, CACNA1S, CACNA2D3, CACNB2, CALB1, CALM1, CALY, CAMK1G, CAPN8, CAPS, CAPS2, CAPZB, CARD6, CARTPT, CASP10, CAV1, CBFA2T2, CBLN2, CBLN4, CCAR2, CCDC152, CCDC184, CCDC30, CCDC34, CCDC68, CCDC85A, CCDC85C, CCK, CCKBR, CCL26, CCNA1, CCNDBP1, CCNYL1, CCSER2, CCT2, CCT4, CCT7, CD200, CD4, CD44, CD81, CDADC1, CDC37, CDC42, CDC42EP3, CDC42EP4, CDC42EP5, CDH12, CDH13, CDH18, CDH7, CDH8, CDH9, CDK10, CDK13, CDK7, CDKL1, CDKL5, CDKN3, CEBPB, CEBPD, CECR2, CEL, CELA3B, CEMIP2, CENPU, CENPW, CEP15, CEP192, CEP41, CEP63, CEP89, CERS4, CFAP184, CFAP20, CFAP206, CFAP36, CFAP57, CFAP68, CFAP69, CFI, CHAC2, CHAF1B, CHCHD2, CHD7, CHGB, CHI3L1, CHL1, CHML, CHMP2A, CHN1, CHP1, CHRM1, CHRM3, CHST11, CHST6, CIP2A, CISH, CLDN15, CLEC2L, CLGN, CLHC1, CLRN3, CMBL, CMSS1, CMTM1, CNIH3, CNN3, CNOT10, CNPY3, CNRIP1, CNST, CNTNAP2, CNTNAP5, COA1, COA7, COA8, COL27A1, COL4A2, COL5A2, COL5A3, COL6A3, COMMD1, COPS2, COPS3, COPS4, COPS5, CORO1A, CORT, COTL1, COX5A, COX6B1, COX6C, COX7B, COXFA4, CPLX2, CPM, CRB2, CRBN, CREBBP, CRH, CRTAC1, CRYM, CSRNP1, CSRNP2, CSRP1, CTDSP1, CTDSP2, CTHRC1, CTXN3, CUL1, CUL3, CUX1, CXCL1, CXCR4, CYP2C8, CYP39A1, CYP4X1, CYTH2, DAAM2, DAG1, DAZAP1, DBT, DCAF17, DCAF4, DCAF6, DCHS1, DCLK1, DCLRE1A, DCN, DCPS, DCST2, DCTN6, DDAH2, DDIAS, DDIT4, DDX1, DDX10, DDX19B, DDX59, DGCR6L, DGKB, DHCR24, DHRS7, DHRS7B, DHX35, DIPK1A, DKK1, DLD, DLGAP2, DLGAP4, DLX1, DMAC1, DMRT2, DMXL2, DNAAF11, DNAH6, DNAI7, DNAJC6, DNASE1, DNM3, DOCK2, DOCK3, DOCK6, DOP1B, DPP10, DPY30, DPYS, DRAM2, DRC11, DRC9, DTNA, DUSP12, DVL2, DYDC2, DYNC1H1, DYNC1I1, DYNC1LI1, DYNLL1, DYNLT3, DYNLT5, DYRK4, EBF1, ECM1, ECRG4, ECT2, EEF1A2, EEF1D, EEF1E1, EFCAB7, EFEMP2, EFL1, EGR1, EHBP1, EHMT1, EIF2B3, EIF3C, EIF3K, EIF5A2, ELAC1, ELAPOR2, ELAVL3, ELF4, ELFN2, ELOVL4, ELOVL6, EMC3, EMC4, EMC9, EME2, EMID1, EML3, EML6, EMP1, EMX2, ENC1, ENDOG, ENG, ENHO, ENO2, ENPP5, ENTPD2, ENTPD3, ENTREP1, EP400, EPB41L3, EPB41L4B, EPB42, EPC1, EPDR1, EPHA2, EPHA3, EPHA4, EPHB6, EPHX4, ERAP2, ERBB2, ERBIN, ERC2, ERICH3, ERICH5, ERICH6, ERLEC1, ERN2, ESRP1, ESRRG, EXOC8, EXOG, EXOSC1, EXOSC9, EXTL2, EZR, F5, F8, FABP6, FAHD1, FAM107B, FAM149B1, FAM161B, FAM162A, FAM167A, FAM181A, FAM181B, FAM216A, FAM217B, FAM220A, FAM43A, FANCI, FAR2, FASTKD3, FASTKD5, FAT1, FAT2, FAXC, FBLN7, FBXL2, FBXO16, FBXO28, FBXO4, FBXO40, FBXW12, FCER1A, FCGBP, FCRL4, FCRLB, FEM1C, FGD2, FGF12, FGF13, FGF8, FGFR3, FGR, FH, FHL2, FHOD3, FIG4, FLNB, FLT3, FNDC9, FOLR2, FOSB, FOXC1, FOXD1, FOXF1, FOXO1, FOXP2, FREM3, FUCA1, FXYD6, FYB2, FYCO1, FZD7, GABARAPL1, GABRA1, GABRA4, GABRA5, GABRD, GABRG2, GAD1, GAD2, GADD45GIP1, GALNT12, GALNTL5, GAP43, GAREM2, GAS2L1, GAS2L2, GATA2, GATB, GBP1, GCC2, GCK, GDA, GDAP1, GEMIN7, GFAP, GFRA2, GGA3, GGCT, GGCX, GGH, GIN1, GJA1, GJA10, GLCE, GLI3, GLIPR1, GLMN, GLRB, GLRX, GLRX2, GLS, GLS2, GMPR2, GNA12, GNG7, GNPDA2, GOLGA7B, GOLT1A, GOT1, GOT2, GPHN, GPI, GPLD1, GPR158, GPR22, GPR4, GPRASP1, GPRC5B, GPRC5C, GRAMD1C, GRB14, GREB1L, GRHL1, GRIA4, GRIK5, GRIN2A, GRIN3A, GSDMD, GSN, GSTO1, GTF2B, GTSE1, GUCY1B1, GUF1, GULP1, H2BW2, H4C7, HACE1, HACL1, HAPLN1, HAUS2, HBQ1, HDAC1, HDAC7, HECW1, HENMT1, HGF, HIF3A, HIKESHI, HINT3, HIP1R, HIPK2, HIVEP1, HK2, HLA-DRB4, HLA-E, HMCN2, HMGCLL1, HMOX2, HOGA1, HOMER3, HOXC5, HPRT1, HS6ST2, HSD17B7, HSPA12A, HSPA2, HSPB3, HTRA4, HVCN1, HYLS1, IARS1, ID3, ID4, IFI16, IFIT1, IFITM1, IFITM2, IFITM3, IFNAR2, IFT56, IFTAP, IGF2BP2, IGFBP5, IGFBPL1, IGSF22, IGSF3, IK, IL13RA1, IL17RB, IL1R1, ILF2, IMMP2L, IMMT, INA, INHBB, INO80D, INPPL1, INSR, IPCEF1, IQGAP3, IRAG1, IRAG2, ITFG2, ITGA1, ITGA6, ITGA7, ITGB2, ITGB4, ITGB5, ITIH3, ITPKB, ITPRIPL2, JAG1, JAZF1, JHY, JUND, KALRN, KANK1, KANK2, KATNAL1, KBTBD11, KCNA1, KCND2, KCNE4, KCNIP4, KCNJ10, KCNK7, KCNN3, KCNQ5, KCNS2, KCNV1, KCTD12, KDM4B, KHDC1, KIAA0930, KIAA1549L, KIF11, KIF17, KIF9, KIFAP3, KITLG, KLC1, KLF15, KLF4, KLHL24, KLHL32, KNOP1, KSR1, LAMP2, LAMP3, LAMTOR2, LANCL3, LATS2, LCAT, LCP2, LDB2, LDHA, LENG8, LEO1, LFNG, LGALS1, LGALS9, LGI3, LGI4, LHX2, LIMK2, LIN28B, LIPH, LLGL1, LMBRD2, LMO4, LMTK2, LNPK, LOC389831, LONRF2, LPP, LRFN5, LRP3, LRP4, LRPPRC, LRRC14, LRRC4, LRRC49, LRRC75A, LRRFIP1, LRRK2, LRRTM4, LRTM2, LSM3, LSR, LURAP1L, LY96, LYG1, LYG2, LYL1, LYPD8, LZTS2, MACF1, MAD2L1, MAD2L1BP, MAEL, MAF, MAFF, MAGEE2, MAGEL2, MAGI3, MAL2, MAMDC4, MAML2, MANEAL, MAP2K4, MAP3K20, MAP3K6, MAP4, MAP7D2, MAPK10, MAPK9, MAPKAPK2, MAPKAPK3, MAPKBP1, MARCHF11, MARVELD1, MASTL, MATR3, MB21D2, MBD3, MBD6, MBTPS2, MCEE, MCF2, MCHR1, MCL1, MCM6, MDGA2, MDH1, MDM4, ME3, MECOM, MECR, MED14, MED16, MED7, MEF2C, MEGF10, MEIOC, MEPE, METTL18, MFHAS1, MFNG, MGST3, MICALL1, MICALL2, MICB, MIDN, MIER2, MINAR1, MINDY1, MINDY3, MINK1, MKNK2, MKRN1, MKX, MLC1, MLIP, MLLT11, MLYCD, MMADHC, MNAT1, MNT, MOB4, MOCS2, MPHOSPH8, MPND, MPP1, MPV17, MRAP2, MRGPRF, MRPL1, MRPL13, MRPL15, MRPL17, MRPL18, MRPL21, MRPL32, MRPL37, MRPL39, MRPL40, MRPL47, MRPL50, MRPS18C, MRPS21, MRPS28, MRPS9, MRTO4, MSH2, MSI2, MSX1, MT-ND6, MTAP, MTCL1, MTHFR, MTOR, MTSS2, MTX2, MUC1, MUC20, MVB12A, MXRA8, MYH14, MYLK4, MYO10, MYO1F, MYO5B, MYSM1, MZB1, MZT2B, NAA20, NAA60, NACA, NACC2, NAP1L2, NAP1L3, NAP1L5, NAPEPLD, NARS2, NAV2, NBPF20, NBPF4, NCALD, NCOA7, NCOR2, NDRG2, NDST3, NDUFA1, NDUFA12, NDUFA2, NDUFA5, NDUFA7, NDUFA8, NDUFAB1, NDUFAF1, NDUFB4, NDUFB5, NDUFB7, NDUFS3, NDUFV2, NECAB1, NECAP1, NECTIN3, NEFH, NEFL, NEFM, NELL2, NETO1, NEU1, NEU4, NEUROD6, NFATC2, NFIA, NFIC, NFKBIA, NFKBIE, NFU1, NHSL1, NIF3L1, NIT2, NKAIN4, NKRF, NKX2-2, NLN, NLRC5, NLRP3, NME1, NMU, NOMO3, NOTCH2, NOX4, NPAS3, NPL, NPNT, NPRL2, NR2F2, NRBF2, NREP, NRG1, NRN1, NRSN1, NRXN2, NRXN3, NSA2, NSF, NSG1, NSUN6, NTAQ1, NTN4, NTNG1, NUDT11, NUDT2, NUDT9, NUMBL, NUP155, NUP42, NVL, NWD2, NXPH1, NXPH2, NXT1, OCA2, OCIAD1, OCIAD2, OLFM3, OLFM4, OLIG1, ONECUT2, OPHN1, OPN3, OR2L13, OR51B4, OR8G1, ORAI2, ORC3, ORC4, OSBPL3, OSMR, OSTF1, OTOGL, OVOL2, OXNAD1, OXR1, OXSM, P2RY1, P2RY6, PABIR1, PABIR3, PACS2, PADI2, PAIP2, PAK1, PALD1, PALLD, PAOX, PAPSS1, PAQR6, PARP10, PARP11, PARP2, PAWR, PAX5, PBXIP1, PCDH7, PCDH8, PCDHB2, PCDHGA4, PCDHGA8, PCP4, PCP4L1, PCSK1, PCSK5, PCYOX1, PCYOX1L, PDCD2L, PDCD6, PDCL, PDE10A, PDE3A, PDE6H, PDK1, PDK3, PDLIM4, PDP1, PDZK1, PDZK1IP1, PECAM1, PECR, PEX1, PEX11B, PF4, PFDN1, PFKFB3, PGAP4, PGF, PGGHG, PGK1, PGM2L1, PHB1, PHETA1, PHLDA2, PHLPP1, PHTF1, PHYHD1, PHYHIPL, PIDD1, PIEZO2, PIGN, PIGP, PIGT, PIP5K1B, PKN3, PKNOX2, PLA2G4A, PLA2G7, PLAAT5, PLCB2, PLCB3, PLCL2, PLEKHH3, PLEKHM1, PLIN4, PLOD2, PLS1, PLSCR4, PLXNB1, PLXNB2, PMP2, PNLIPRP3, PNMA2, PNMA8A, PNOC, PODXL2, POLE4, POLR1B, POLR2K, POLR3C, POLR3F, POLR3K, POP4, POP7, PPA1, PPARA, PPARD, PPARGC1A, PPCS, PPEF1, PPFIA3, PPFIBP1, PPIA, PPIH, PPM1H, PPM1L, PPP1R14C, PPP1R18, PPP2CA, PPP6R2, PQBP1, PRAM1, PRC1, PRDM2, PRDX3, PRDX5, PRDX6, PREP, PREX1, PREX2, PRKACB, PRKCH, PRKCQ, PRKD2, PRKX, PRL, PRMT6, PRMT8, PRPH2, PRPS2, PRR11, PRSS12, PRSS16, PRUNE2, PSAT1, PSD2, PSENEN, PSMA1, PSMA3, PSMA5, PSMA7, PSMB7, PSMC2, PSMD10, PSMD12, PSMD14, PSMD6, PSME1, PSMG1, PTBP1, PTCD2, PTCH1, PTER, PTGR1, PTGS2, PTH2R, PTN, PTPN20, PTPN3, PTPRK, PTPRN2, PTPRO, PTPRT, PTRH2, PTS, PTTG1IP, PVALB, PWWP3B, PXDC1, PXN, QKI, QNG1, QPCT, QTGAL, RAB11FIP3, RAB13, RAB20, RAB22A, RAB27B, RAB31, RAB3B, RAB3C, RAB9B, RABEP1, RABGGTB, RAD51C, RAD54B, RALGDS, RALYL, RAMP2, RANBP1, RANBP2, RANBP3L, RAPGEF3, RARRES2, RARS1, RASEF, RASGEF1C, RASGRF2, RASL12, RAX2, RBBP4, RBIS, RBL1, RBM11, RBM12, RBM25, RBMS3, RBP4, RBPMS, RCAN2, RDH5, REEP1, RELL1, REPS2, REST, RETREG1, RFC2, RFC3, RFX1, RFX4, RGS1, RGS2, RGS4, RGS7, RHBDD3, RHBDF1, RHD, RHEBL1, RHOD, RHOU, RIIAD1, RIMBP2, RIMS3, RIN2, RIN3, RINT1, RIOK3, RIPPLY2, RIT2, RMDN2, RMND1, RNASEH2B, RNF128, RNF175, RNF181, RNPS1, ROBO2, ROMO1, RPA3, RPF1, RPGRIP1L, RPH3A, RPH3AL, RPL15, RPP40, RRAGA, RRAGB, RREB1, RSPH3, RSPO2, RTCA, RTKN2, RTN4IP1, RTP1, RUNDC1, RUSF1, RWDD2A, RXFP1, RYR3, S100A12, S100A4, SACK1D, SAFB2, SALL3, SAMD1, SAMD4A, SAMHD1, SAP18, SASH1, SATB2, SBF1, SBSN, SCAF11, SCAF4, SCAI, SCG2, SCG3, SCG5, SCN1A, SCN2B, SCO1, SCOC, SCRIB, SCRN3, SDC3, SDC4, SDHB, SDR16C5, SEC16B, SEH1L, SELENOI, SEMA3A, SEMA3F, SEMA4C, SEMA6D, SENP8, SERAC1, SERP2, SERPINA3, SERPINB1, SERPINF1, SERPINI1, SERTAD3, SERTM1, SF3A2, SF3B6, SFT2D2, SFTPB, SGIP1, SGK1, SGSM2, SGTB, SH2B2, SH3BP2, SH3GL2, SHANK3, SHD, SIAE, SIGLEC11, SKAP1, SKIC3, SKIC8, SLC12A5, SLC12A7, SLC13A4, SLC16A14, SLC16A5, SLC16A6, SLC16A9, SLC17A9, SLC19A1, SLC1A6, SLC22A3, SLC25A12, SLC25A16, SLC25A18, SLC25A29, SLC25A32, SLC25A4, SLC25A40, SLC25A5, SLC27A1, SLC2A13, SLC30A5, SLC32A1, SLC35B1, SLC35E1, SLC35G2, SLC38A12, SLC38A3, SLC39A10, SLC39A12, SLC3A1, SLC43A3, SLC44A5, SLC4A11, SLC4A1AP, SLC4A2, SLC7A11, SLC7A14, SLC7A2, SLC8A3, SLC9A6, SLCO2B1, SLF1, SLFN11, SLIRP, SLIT2, SLITRK4, SLITRK5, SLN, SMAD4, SMAP1, SMC3, SMIM1, SMIM10, SMIM24, SMIM43, SMN1, SMOX, SMPX, SMURF2, SMYD2, SMYD3, SNAP25, SNAP91, SNCA, SNRNP48, SNRPC, SNRPD1, SNRPF, SNU13, SNX10, SNX14, SNX31, SOCS3, SOD1, SORCS1, SORCS3, SOSTDC1, SOX10, SOX13, SOX8, SOX9, SPA17, SPARCL1, SPATA13, SPATA6L, SPATA7, SPDL1, SPG21, SPRYD7, SRGN, SRP54, SRRM2, SSBP1, SST, SSTR1, ST14, ST6GALNAC2, ST6GALNAC5, STAB1, STAM, STAR, STAT4, STATH, STAU2, STC1, STEAP2, STK11, STMN1, STMN2, STOM, STON2, STS, STXBP5L, STYK1, SUCLA2, SULT4A1, SUN2, SUPT3H, SURF2, SUSD1, SUSD4, SUSD5, SV2B, SV2C, SVOP, SYAP1, SYMPK, SYN2, SYNJ1, SYT1, SYT13, SYT2, SYTL2, SYTL4, TAC1, TADA2A, TAF9B, TAGLN2, TAGLN3, TAL1, TANC1, TANGO6, TARBP1, TAS1R1, TAS2R7, TASP1, TATDN1, TBC1D19, TBC1D7, TBC1D9, TBCC, TBKBP1, TBL1X, TBR1, TBX19, TBX3, TC2N, TCAP, TCEAL7, TCEAL8, TCERG1L, TCF3, TCF4, TCF7L1, TCHH, TCIM, TCIRG1, TDO2, TDRD10, TEAD1, TEAD2, TEKTL1, TERF2IP, TESPA1, TEX14, TEX29, TEX30, TFEB, TGFB1I1, TGFB2, THAP10, THEMIS, THNSL1, THRA, THSD4, THUMPD3, THYN1, TIAM2, TIGAR, TIMM23B, TIMM50, TIMP1, TJAP1, TJP2, TLL2, TLR6, TLX1, TM2D2, TM2D3, TM6SF1, TM9SF2, TMCC3, TMEM106A, TMEM117, TMEM121B, TMEM126A, TMEM126B, TMEM132B, TMEM132D, TMEM135, TMEM14A, TMEM14B, TMEM163, TMEM169, TMEM178B, TMEM182, TMEM196, TMEM25, TMEM52B, TMEM65, TMEM70, TMEM97, TMLHE, TMOD1, TMX4, TNFRSF10B, TNFRSF1A, TNFRSF1B, TNMD, TNPO1, TNPO2, TNRC6B, TNS1, TNS2, TOM1L1, TOMM20, TOX2, TP53, TP53INP1, TPBG, TPK1, TPM2, TPRKB, TPSB2, TPX2, TRA2A, TRAM1L1, TRAPPC1, TRAPPC12, TRHDE, TRIL, TRIM32, TRIM36, TRIM37, TRIM38, TRIM47, TRIM58, TRIM8, TRIOBP, TRMT10C, TRO, TRPS1, TRPV6, TRUB1, TSEN15, TSHR, TSPAN31, TSPAN7, TSPYL5, TSR1, TTC32, TTC9, TTC9C, TTLL1, TTLL7, TTYH2, TUBA1B, TUBA1C, TUBA4A, TUBB, TUBB3, TUBB4B, TUBB6, TUBGCP5, TUSC3, TXN, TXNDC9, TYRP1, UACA, UBALD1, UBE2S, UBE2T, UBL5, UBXN2A, UCHL1, UCHL3, UFSP2, UGP2, UGT2A3, UHRF1, UNC13A, UNC5B, UNC79, UNC80, UPRT, UQCR10, UQCRC1, UQCRC2, UQCRFS1, USP39, USP42, VAMP1, VAMP7, VASP, VAT1L, VCAN, VDAC1, VGLL4, VPS29, VPS35, VPS37A, VPS50, VRK1, VSNL1, VSTM2A, VTI1A, WARS2, WAS, WASHC3, WDHD1, WDR20, WDR7, WDR81, WHRN, WWTR1, XAF1, XK, XRCC6, YAP1, YBX3, YIPF2, YPEL5, ZBBX, ZBTB12, ZBTB20, ZC3H15, ZC3H7B, ZCCHC24, ZDHHC23, ZDHHC4, ZFP36L1, ZFP36L2, ZFP69B, ZFPM2, ZIC1, ZKSCAN3, ZKSCAN4, ZMAT4, ZMYND12, ZNF160, ZNF165, ZNF184, ZNF214, ZNF215, ZNF217, ZNF222, ZNF233, ZNF25, ZNF267, ZNF334, ZNF365, ZNF382, ZNF385D, ZNF391, ZNF396, ZNF41, ZNF462, ZNF480, ZNF486, ZNF567, ZNF57, ZNF580, ZNF584, ZNF596, ZNF611, ZNF622, ZNF684, ZNF703, ZNF705G, ZNF721, ZNF77, ZNF891, ZNHIT3, ZRANB3, ZSCAN5A, ZUP1, ZW10

Column: peerj-11-14738-s001.xlsx-Table_S1-Unnamed_30
Genes (871): ABCA8, ABCD3, ABLIM1, ABLIM2, ACADM, ACADSB, ACKR1, ACSL3, ACTN3, ACTR2, ADAM33, ADD3, ADM, ADRM1, AGL, AGMAT, AGPAT5, AGT, AHCY, AHCYL2, AHNAK, AKAP13, AKAP9, AKTIP, ALDH5A1, ALPK2, AMFR, AMPD1, AMPD3, ANGPT1, ANK1, ANK2, ANK3, ANKMY2, ANKRD23, ANKRD28, ANKRD36, ANKRD36B, ANO5, ANOS1, ANP32A, APC, APOLD1, AQP4, ARGLU1, ARHGAP12, ARHGAP24, ARHGAP28, ARHGAP29, ARHGAP35, ARHGEF6, ARID5B, ARL2, ARRDC2, ARRDC4, ASAH1, ASF1A, ASPA, ASPH, ASPN, ASXL2, ATF3, ATOSA, ATP10B, ATP1A1, ATP1B4, ATP2A1, ATP6V0B, ATP8A1, ATP8B1, ATRX, ATXN1, AUP1, AZIN1, BAZ2B, BCAS2, BCL2, BEX2, BHLHE41, BIRC6, BLTP1, BLVRB, BMAL1, BMPR1A, BOD1, BPGM, BRI3, BTG2, BTNL9, BYSL, C10orf71, C11orf96, C19orf53, C1QA, C1QB, C2CD5, C2orf68, CA3, CAB39, CACNA2D1, CAMK2B, CAMK2D, CARNS1, CARS1, CASQ1, CASQ2, CAV1, CAV2, CC2D1B, CCAR1, CCDC107, CCDC186, CCDC43, CCDC80, CCDC86, CCDC88A, CCN1, CCNG1, CCNQ, CCSER2, CD14, CD320, CD36, CD55, CDH13, CDK13, CDK2AP2, CDK9, CDKN1A, CEBPD, CENPV, CFAP263, CFLAR, CHAC1, CHD2, CHIC1, CIAO2B, CIB1, CILP, CIMIP2B, CIRBP, CISH, CKS2, CLASP2, CLCN3, CLEC7A, CMBL, CMYA5, CNKSR2, COA8, COL15A1, COL1A1, COL1A2, COL21A1, COL3A1, COL4A3, COL5A2, COL6A1, COPE, COQ10A, CPE, CPEB3, CPED1, CRIM1, CSAD, CSRNP1, CST5, CTSB, CTSD, CTXN3, CUTC, CWC27, CX3CR1, CXCL14, CYBC1, CYP1B1, DAAM1, DBT, DCPH1, DCXR, DDAH1, DDIT4, DDIT4L, DDN, DDR2, DDX1, DDX39A, DDX46, DENND1B, DENND4A, DENR, DEPP1, DGAT1, DHDH, DICER1, DKK2, DLAT, DLD, DMD, DNLZ, DNM1L, DOCK5, DOCK9, DPP9, DST, DUSP10, DUSP23, DYNLL2, DZIP3, E2F8, ECHDC2, EFHC1, EFNA1, EIF4EBP1, ELK4, EMC2, EML1, ENDOD1, ENO1, ENPEP, ENPP5, EPDR1, EPHX1, EPM2AIP1, ERBB3, ERBIN, ERRFI1, ETAA1, ETFDH, ETS2, EXOC6, FAM184B, FAM217B, FAM76A, FAT1, FBN1, FBP2, FBXO21, FBXO3, FBXO40, FBXO6, FBXO9, FBXW12, FBXW2, FBXW5, FBXW7, FEZ2, FGD4, FGGY, FGL2, FH, FHOD1, FHOD3, FILIP1L, FKBP4, FLOT1, FNDC1, FNDC5, FOSL2, FOXN3, FREM2, FRY, FRZB, FXR1, FYCO1, GAB1, GABARAPL1, GADD45A, GADD45B, GALNT15, GAS2, GATM, GDNF, GK, GLRX, GOLGA4, GOLGA8A, GOLGA8N, GPAM, GPD1L, GPX3, GRB14, GSK3B, GSTP1, GTF2E2, GTF2H3, GUCY1A1, GUCY1A2, H4C8, HAPSTR1, HAUS2, HEG1, HELZ, HERC1, HES1, HIBCH, HILPDA, HINT3, HK2, HLTF, HMGN1, HMGN3, HNRNPA3, HOXA10, HOXC10, HSD17B7, HSDL2, HSPA2, HTATIP2, HTATSF1, IBTK, ICAM2, ICE2, IDH1, IER5, IFI27L2, IFI44L, IFIT1, IFITM1, IGDCC4, IGFBP3, IGFBP5, IKBKB, IL17D, IL1R1, IL6R, IMP4, IMPA2, INHBB, IP6K3, IRAK1, IRAK2, IREB2, IRF7, IRS1, IRS2, IRX3, ITFG1, ITGB1BP2, ITIH4, ITPRIP, KALRN, KAT2B, KCNJ2, KCNN2, KCNV1, KCTD3, KDSR, KHDRBS3, KIAA0232, KIAA1671, KIF5B, KLF2, KLF4, KLHL20, KLHL21, KMT2E, KMT5B, KPNA5, KREMEN1, KTN1, LAMA4, LAMC1, LANCL1, LARP7, LARS1, LBP, LCLAT1, LCOR, LDB3, LDHB, LGALSL, LGI1, LIMA1, LIMCH1, LMO7, LNPEP, LONRF2, LONRF3, LRP1B, LRRC39, LRRC40, LRRC59, LRRFIP1, LRRFIP2, LSM2, LSM7, LUC7L3, LY96, LYPLAL1, LYRM7, MACF1, MAF, MAF1, MAFF, MAFG, MAFK, MAMDC2, MAOB, MAP3K7CL, MAP4K4, MARCHF7, MATCAP2, MBD5, MBNL1, MCRIP2, MDFIC, MDH1, MDN1, MED14, MED28, MEF2C, MEGF10, MEOX2, METAP2, METTL1, METTL22, MFAP5, MGST1, MIA2, MID1IP1, MIDN, MIEN1, MIF, MLF1, MNAT1, MOB1B, MOSPD1, MRPL24, MRTFB, MRTO4, MSI2, MSTN, MT1E, MT1F, MT1G, MT1H, MT1HL1, MT1M, MT1X, MT2A, MTMR3, MTUS1, MTX3, MVP, MYC, MYG1, MYH1, MYH10, MYH13, MYH2, MYH3, MYH4, MYH6, MYH7B, MYH8, MYL3, MYL5, MYLIP, MYLK3, MYOM2, MYOM3, MYOT, MYOZ3, MYSM1, MYZAP, MZT2B, N4BP2L2, NAA50, NANS, NARS1, NCOA2, NDUFS1, NEMF, NEO1, NEXN, NFIA, NFIB, NFIL3, NHLRC2, NINJ2, NIPSNAP3B, NKAIN4, NME1, NNMT, NNT, NOP16, NPC1, NPFFR1, NPNT, NPTN, NPY1R, NR1D2, NR2C1, NR4A2, NR4A3, NRAP, NRBF2, NREP, NRP1, NSRP1, NT5C2, NT5C3A, NTN4, NUCKS1, NUDT12, NUPR1, NUSAP1, NXPE3, NXT1, ODC1, OGA, OGFOD3, OGN, OGT, OLIG1, ORC3, OSBP, OSBPL11, OSMR, OXCT1, P2RY1, P2RY2, P4HB, PAFAH1B1, PAIP2B, PALMD, PAM16, PATJ, PAX8, PBX1, PCM1, PCMTD2, PCNX1, PCYOX1, PDCD2, PDCD7, PDE5A, PDE7A, PDHB, PDK4, PDP1, PEBP4, PER3, PFKFB3, PFN1, PGAP1, PGF, PHACTR2, PHC2, PHC3, PHKB, PHTF2, PIKFYVE, PIM1, PIM3, PKDCC, PKIG, PLA2G15, PLA2G2A, PLCB1, PLCD4, PLEKHA5, PLN, PLS3, PLXNC1, PNMA8A, PODXL, POGZ, POLD2, POLE4, POMT2, PPARA, PPARGC1A, PPARGC1B, PPIA, PPIB, PPM1K, PPP1R12B, PPP1R3A, PPP1R3C, PPP2R3A, PREPL, PRKCQ, PRKG1, PRPF38B, PRR11, PRR16, PRRX1, PRUNE2, PSENEN, PSMB2, PSMB3, PSMD1, PSME4, PSMG4, PTER, PTPN21, PTPN4, PTPRB, PTX3, PURA, PWWP3B, QNG1, RAB18, RABAC1, RALGAPA1, RANBP2, RANBP6, RAPH1, RARRES1, RARS1, RASA1, RASD1, RASGRP3, RASSF5, RBAK, RBFOX2, RBM48, RCAN2, RCBTB1, RCHY1, RCOR3, RCSD1, RECK, REEP1, RELA, RET, RETREG1, RFX7, RGS10, RGS5, RHBDD1, RHOB, RHOBTB1, RHOU, RICTOR, RIF1, RIMS2, RNF126, RNF13, RNF150, RNF168, RNF6, ROCK1, ROCK2, RORC, RPL10L, RPL22L1, RPL36, RPL7L1, RPS6KA3, RRAD, RSPO3, RTF1, RTN4, RUFY2, RWDD3, S100A11, S100A8, SACS, SAMD9L, SAMSN1, SAR1B, SATB1, SBK1, SCARB2, SCD5, SCFD1, SCGB1D1, SCN7A, SCYL1, SEC16B, SEC62, SELENOM, SEMA3C, SEMA6D, SERP1, SERPINA3, SERPINB1, SERTAD1, SF3B1, SF3B5, SFRP4, SGCB, SGCD, SGK1, SH3YL1, SHISA2, SHPRH, SIGLEC15, SIX1, SKIC3, SLC10A3, SLC12A2, SLC16A1, SLC19A2, SLC22A3, SLC22A4, SLC22A5, SLC25A12, SLC25A16, SLC25A28, SLC25A30, SLC25A36, SLC25A5, SLC30A9, SLC35D4, SLC35E1, SLC39A14, SLC3A2, SLC40A1, SLC4A7, SLC7A5, SLMAP, SLPI, SLTM, SMAD9, SMARCA2, SMIM3, SMIM30, SMTNL1, SMYD1, SNN, SNRNP70, SNRPB, SNX7, SOS2, SPTBN1, SPX, SRGN, SRPX, SRSF5, SRXN1, SSBP3, SSPN, SSTR1, STAT3, STK10, STK17A, STK40, SUCLA2, SUN1, SYNC, SYNCRIP, SYNE1, SYNGR2, SYNM, SYNPO2L, TAF10, TBX15, TCAIM, TCEAL7, TCF4, TCF7, TCIM, TEAD1, TENT5C, TET1, TFDP2, TFE3, TFRC, TGFB2, TGIF1, THBD, TIMP1, TIMP4, TIPARP, TM6SF1, TMBIM4, TMCC1, TMEM131, TMEM140, TMEM150C, TMEM212, TMEM47, TNFRSF1A, TNFSF10, TNIK, TNIP2, TNKS2, TNRC6B, TOB1, TOGARAM1, TOM1, TOMM20, TOP2B, TP53INP1, TP53RK, TP63, TPST2, TRAK1, TRDN, TSC22D3, TSEN34, TSLIG3B, TTC14, TUG1, TULP4, TXLNB, TYRP1, UACA, UBALD2, UBE2H, UBE2QL1, UBR2, UFL1, UFSP2, UNC13B, UPF3A, USF3, USP14, USP16, USP32, USP34, USP47, USP48, USP54, UTRN, VAPB, VPS13A, VPS13C, VSIG4, VWA8, WBP1L, WBP2, WDR11, WDR26, WSB1, WWP1, XAF1, XBP1, XPO4, XRCC2, XRN1, XXYLT1, YAP1, YTHDC2, ZBED5, ZBTB20, ZBTB44, ZC3H13, ZC3H15, ZC3H7B, ZDHHC16, ZDHHC17, ZEB1, ZEB2, ZFPM2, ZFYVE16, ZIC1, ZKSCAN1, ZMYM2, ZMYM4, ZNF106, ZNF160, ZNF226, ZNF286A, ZNF292, ZNF33A, ZNF605, ZNF611, ZNF622, ZNF638, ZNF658, ZNF665, ZNF711, ZNF750, ZNF83, ZRANB2, ZYG11B
